Paper: PMC10836893
Gene lists read by software from the paper's tables and supplementary files (Rummagene). Names were converted to human gene symbols, whatever the organism studied; row order is not kept.

Column: cm9-137-376.nxml-Table_1-Gene
Genes (6): CCND1, CDKN1B, EZH2, CDC73, GCM2, MEN1
